Paper: PMC9777020
Source: Rummagene, which extracts columns of genes from supplementary tables. Genes are given as human symbols even where the study used another organism, and not in the table's order.

Column: diagnostics-12-03074.nxml--Suspected_Drug
Caption: used and clinical signs related to initial and subsequent hypersensitivity reactions are presented in **Table 1**  Initial and subsequent drug-induced reactions in group A2NSAIDASAIBUPRCNAPKETDIC
Genes (5): ARSA, CTNNBL1, PPRC1, SLC25A10, TP63
